Paper: PMC9827259
Source: Rummagene, which extracts columns of genes from supplementary tables. Genes are given as human symbols even where the study used another organism, and not in the table's order.

Column: mmr-27-02-12917.nxml--Gene
Caption: previously described (22). The primer sequences used in the present study are listed in **Table I**  Primers sequences used in reverse transcription-quantitative PCRS100A1IL-1βIL-6TNF-αIL-10CATMnSODGAPDH
Genes (5): CAT GAPDH IL10 IL6 S100A1
